Source: Rummagene, which extracts columns of genes from supplementary tables. Genes are given as human symbols even where the study used another organism, and not in the table's order.

Genes (32): RPL31 PXN CBX3 SRSF7 GNB1 TRAM1 RAN MMP14 ENC1 SSRP1 SERP1 MMP2 KTN1 COPE SPTBN1 GDI2 DUSP1 PSMA2 GNAI2 MAP4 TOP2A NBR1 ARHGDIA PSMB2 SDCBP BTG1 RAD21 LGALS3BP DAB2 FDPS MATR3 SELENOF
Column: v1.xml-Table_4-Gene_symbol

Paper: PMC3478096
